Paper: PMC11362307
Source: Rummagene, which extracts columns of genes from supplementary tables. Genes are given as human symbols even where the study used another organism, and not in the table's order.

Column: 41598_2024_Article_70674.nxml-Table_1-Gene
Genes (14): ADIPOQ ADRB2 BDNF CDKAL1 CETP ENPP1 FAIM2 FTO GABPB1 MC4R NCOA2 SDC3 TCF7L2 TMEM18

Column: 41598_2024_Article_70674.nxml-Table_2-Gene
Genes (31): ACE ADCY5 ADIPOQ AQP7 ARAP1 ARHGAP22 ARL15 BDNF CDKAL1 CDKN2B ENPP1 FAIM2 FTO GCK GNPDA2 GSTM1 GSTP1 GSTT1 HHEX IGF2BP2 KCNQ1 MC4R MTNR1B PLXNA4 PTPRD SGCG SLC30A8 STAT4 TCF7L2 TMEM18 TP53INP1
